Gene lists read by software from the paper's tables and supplementary files (Rummagene). Names were converted to human gene symbols, whatever the organism studied; row order is not kept.

Genes (66): CCDC169 SPART RFC3 KATNAL1 PDS5B USP12 MICU2 SHISA2 RNF6 HMGB1 SLC7A1 B3GLCT DNAJC15 NHLRC3 NBEA HSPH1 PAN3 KBTBD7 ZDHHC20 UFM1 SMAD9 CCDC122 VWA8 N4BP2L2 UBL3 FOXO1 SLC25A15 PARP4 DGKH RASL11A LHFPL6 KBTBD6 COG6 FRY GTF3A MIPEP WASF3 ELF1 SACS MRPS31 PROSER1 WBP4 N4BP2L1 BRCA2 AKAP11 MTMR6 USPL1 LNX2 NUP58 CDK8 MTRF1 ALG5 SPATA13 MTIF3 POLR1D LACC1 SUPT20H CPAP STARD13 CCNA1 TSC22D1 RPL21 POMP NAA16 EXOSC8 RFXAP
Column: ADVS-12-2501734-s002.pdf-136-ENSG00000233325

Genes (55): CDADC1 PHF11 SUGT1 RB1 MED4 TBC1D4 CAB39L FAM124A ZC3H13 PIBF1 KLF5 RCBTB2 KPNA3 DHRS12 KCTD12 FNDC3A MYCBP2 WDFY2 LRCH1 BORA DIS3 CLN5 RNASEH2B RCBTB1 KLF12 VPS36 COG3 EBPL TRIM13 DIAPH3 ALG11 COMMD6 TPT1 FBXL3 HNRNPA1L2 ESD TDRD3 GTF2F2 SLC25A30 UCHL3 CKAP2 SLAIN1 NEK3 LMO7 ATP7B SUCLA2 GPALPP1 NUDT15 ITM2B SPRYD7 MZT1 INTS6 UTP14C THSD1 SETDB2
Column: ADVS-12-2501734-s002.pdf-137-ENSG00000083635

Genes (61): COL4A1 NAXD TEX30 SPRY2 MBNL2 CUL4A UPF3A CDC16 BIVM DZIP1 EFNB2 ERCC5 ANKRD10 LAMP1 ING1 OBI1 TUBGCP3 ABHD13 CLYBL RAB20 ZIC5 UBAC2 IPO5 TPP2 DCUN1D2 RAP2A TFDP1 NALCN TM9SF2 NALF1 TMEM255B ITGBL1 SLC9D1 GAS6 ATP11A TGDS COL4A2 PCID2 DOCK9 GPR180 PCCA GRTP1 FARP1 RBM26 STK24 RASA3 POGLUT2 UGGT2 ARHGEF7 TMTC4 CARS2 DNAJC3 IRS2 ADPRHL1 GGACT NDFIP2 MCF2L ABCC4 LIG4 ZIC2 ARGLU1
Column: ADVS-12-2501734-s002.pdf-138-ENSG00000234377

Genes (53): METTL17 EMC9 DCAF11 ABHD4 SUPT16H RAB2B CDH24 PRMT5 BCL2L2 BCL2L2-PABPN1 MRPL52 TOX4 AJUBA PPP1R3E PNP PABPN1 DHRS4L2 OXA1L C14orf119 LRP10 ACIN1 SALL2 PCK2 PIP4P1 METTL3 HNRNPC ARHGEF40 AP1G2 OSGEP MMP14 DHRS2 RNASE7 RBM23 CHD8 RNF31 PARP2 TTC5 ZFHX2 CCNB1IP1 TEP1 THTPA DAD1 NGDN PSMB5 PSME1 NRL DHRS4 C14orf93 ANG PSME2 HAUS4 ZNF219 APEX1
Column: ADVS-12-2501734-s002.pdf-139-ENSG00000198824

Genes (60): SLC25A21 SRP54 MIPOL1 BAZ1A EAPP CHMP4A AP4S1 FKBP3 PSMA6 MBIP G2E3 CFL2 TRAPPC6B PRKD1 SEC23A MIS18BP1 GMPR2 INSM2 SDR39U1 COCH DORIP1 TINF2 TOGARAM1 ARHGAP5 SPTSSA STRN3 PNN RPS29 FAM177A1 AKAP6 PPP2R3C BRMS1L FBXO33 NOP9 IPO4 FOXA1 SCFD1 NUBPL RABGGTA DHRS1 RALGAPA1 HEATR5A LTB4R PAX9 TM9SF1 NEDD8 KHNYN TGM1 GEMIN2 FANCM REC8 SNX6 PRPF39 HECTD1 DTD2 CIDEB NFKBIA PRORP MIA2 KLHL28
Column: ADVS-12-2501734-s002.pdf-140-ENSG00000213928

Genes (55): CCDC198 PSMC6 SOCS4 KTN1 STYX WDHD1 CGRRF1 PYGL MAP4K5 CNIH1 NIN RPL36AL NEMF ARF6 KLHDC2 LGALS3 DLGAP5 TRIM9 FRMD6 MGAT2 DMAC2L GNPNAT1 AP5M1 LRR1 VCPKMT POLE2 MAPK1IP1L DNAAF2 TMEM260 ATL1 FBXO34 KIAA0586 ERO1A PSMA3 EXOC5 TXNDC16 RTRAF CDKN3 L2HGDH TMX1 GPR137C GMFB ATG14 TIMM9 GCH1 ACTR10 FERMT2 SAV1 ARMH4 ARID4A DDHD1 SAMD4A SOS2 NAA30 CDKL1
Column: ADVS-12-2501734-s002.pdf-141-ENSG00000253459

Genes (59): ARG2 ZFP36L1 PCNX1 SIX4 CHURC1 PLEKHG3 SGPP1 PALS1 EXD2 MNAT1 SYNE2 ZFYVE26 L3HYPDH DAAM1 SNAPC1 SRSF5 WDR89 AKAP5 RAB15 ATP6V1D MAP3K9 TRMT5 PLEKHH1 SPTB ZBTB25 SUSD6 GPHN PPP2R5E COX16 RDH11 DHRS7 RAD51B SIX1 DPF3 SYNJ2BP FUT8 GPR135 PPM1A SIPA1L1 ZBTB1 JKAMP PRKCH FNTB MAX ERH PCNX4 SLC38A6 DCAF4 HSPA2 PLEK2 ACTN1 MED6 MTHFD1 PIGH EIF2S1 DCAF5 SLC39A9 VTI1B HIF1A
Column: ADVS-12-2501734-s002.pdf-142-ENSG00000258900

Genes (60): ZC2HC1C PNMA1 TTLL5 IRF2BPL ACYP1 RBM25 NUMB NPC2 TMEM63C ZNF410 ENTPD5 MIDEAS JDP2 SLIRP ACOT2 GSTZ1 SAMD15 POMT2 ZFYVE1 ACOT1 AHSA1 MLH3 COQ6 AREL1 ABCD4 IFT43 DLST ZDHHC22 DNAL1 TGFB3 ANGEL1 LIN52 YLPM1 TMED10 BBOF1 ADCK1 PTGR2 ERG28 FCF1 FAM161B VIPAS39 NEK9 SPTLC2 GTF2A1 EIF2B2 PGF VASH1 ACOT4 ISCA2 TMED8 PSEN1 LTBP2 CEP128 FOS CIPC PAPLN SNW1 GPATCH2L ALDH6A1 ALKBH1
Column: ADVS-12-2501734-s002.pdf-143-ENSG00000259015

Genes (60): TRIP11 PPP4R3A GSKIP CCDC88C RPS6KA5 CCNK DICER1 DDX24 LYSET WARS1 FLRT2 BEGAIN EVL SLC25A29 AK7 OTUB2 UBR7 DGLUCY TDP1 CLMN IFI27L2 ITPK1 FOXN3 SERPINA1 ATXN3 BTBD7 EML5 HSP90AA1 TC2N CALM1 CCDC85C PPP4R4 PSMC1 DYNC1H1 NRDE2 GLRX5 PPP2R5C CPSF2 PTPN21 SERPINA6 PAPOLA ATG2B SPATA7 EFCAB11 TTC7B YY1 ZC3H14 GOLGA5 VRK1 SEL1L MOAP1 LGMN WDR25 RIN3 C14orf132 IFI27L1 SETD3 NDUFB1 TTC8 GON7
Column: ADVS-12-2501734-s002.pdf-144-ENSG00000140022

Genes (45): MOK NUDT14 APBA2 CRIP2 XRCC3 INF2 TEDC1 PPP1R13B MARK3 CINP NSMCE3 PACS2 RCOR1 ZBTB42 CDCA4 CRIP1 NIPA1 CEP170B JAG2 SNRPN TRMT61A CLBA1 COA8 ZFYVE21 AHNAK2 TNFAIP2 KLC1 NIPA2 ATP5MJ CKB TECPR2 CDC42BPB TRAF3 MTA1 ANKRD9 SIVA1 AKT1 ZNF839 BTBD6 HERC2 TMEM121 EIF5 BRF1 BAG5 UBE3A
Column: ADVS-12-2501734-s002.pdf-145-ENSG00000140153

Genes (57): GOLGA8H DPH6 EMC4 PGBD4 SPRED1 CHST14 CHP1 CHAC1 BMF PLCB2 NOP10 EMC7 VPS18 KNL1 TSLIG3B FSIP1 GPR176 DNAJC17 GCHFR FAN1 BAHD1 ARHGAP11A AVEN LPCAT4 BUB1B DLL4 CDIN1 RPUSD2 MEIS2 RHOV OTUD7A GOLGA8A SCG5 THBS1 MTMR10 RAD51 ZNF770 GOLGA8B KNSTRN KLF13 C15orf62 CCDC32 KATNBL1 SRP14 CCDC9B AQR ZFYVE19 OIP5 INO80 DISP2 EIF2AK4 SLC12A6 CHRNA7 INAFM2 SPINT1 IVD RMDN3
Column: ADVS-12-2501734-s002.pdf-146-ENSG00000104067

Genes (59): RTF1 FAM227B GALK2 TYRO3 PDIA3 SERF2 SECISBP2L VPS39 GOLM2 ZNF106 SNAP23 WDR76 HAUS2 MFAP1 RPAP1 SLC30A4 EID1 SQOR MAPKBP1 HYPK JMJD7-PLA2G4B TTBK2 BLOC1S6 STARD9 SORD FBN1 MAPDA COXFA4L3 UBR1 AFG2B CTDSPL2 LCMT2 PPIP5K1 SHF NDUFAF1 COPS2 DTWD1 ELL3 TUBGCP4 TMEM62 B2M FRMD5 EIF3J TMEM87A GANC DUT MGA TRIM69 EHD4 SPG11 LRRC57 CCNDBP1 CATSPER2 ZSCAN29 CDAN1 ITPKA MAP1A TP53BP1 CEP152
Column: ADVS-12-2501734-s002.pdf-147-ENSG00000137804

Genes (63): ICE2 CSNK1G1 ATOSA TMOD2 ANXA2 PIERCE2 ARPP19 PCLAF POLR2M RPS27L SLTM LIPC SPPL2A PIGBOS1 MYO1E VPS13C MINDY2 MNS1 FAM81A CIAO2A DAPK2 UNC13C SNX22 AP4E1 ZNF280D PRTG MYO5A GNB5 TEX9 RSL24D1 SNX1 LEO1 APH1B RNF111 MAPK6 BNIP2 RAB27A GTF2A2 PPIB DMXL2 WDR72 TRIP4 TMOD3 USP8 TRPM7 LYSMD2 RFX7 RAB8B MYO5C LACTB HERC1 TPM1 TLN2 PYGO1 NEDD4 ONECUT1 CCPG1 ADAM10 PIGB TIPE3 TCF12 CCNB2 USP3
Column: ADVS-12-2501734-s002.pdf-148-ENSG00000104064

Genes (61): TLE3 PLEKHO2 HACD3 LCTL TIPIN HEXA MAP2K1 CLPX PML ARID3B SMAD3 PIAS1 LRRC49 ANKDD1A GLCE MTFMT INTS14 ARIH1 DIS3L CALML4 AAGAB ANP32A UBL7 NPTN FEM1B PARP16 STOML1 SMAD6 SLC24A1 RAB11A NEO1 DENND4A MYO9A IQCH CLK3 MAP2K5 SPG21 RBPMS2 PKM SENP8 PIF1 PARP6 BBS4 DPP8 ZWILCH THAP10 UACA CLN6 CD276 KIF23 SEMA7A UBAP1L SNAPC5 RPLP1 THSD4 ADPGK PDCD7 C15orf61 RPL4 OAZ2 LARP6
Column: ADVS-12-2501734-s002.pdf-149-ENSG00000180357

Genes (57): PEAK1 IREB2 TSPAN3 TMED3 FAH ACSBG1 SNX33 CHRNA5 MTHFS MESD RAMAC MAN2C1 IMP3 PSMA4 COMMD4 PRMT2IP BTBD1 STARD5 ADAMTS7 CIB2 RPS17 UBE2Q2 EFL1 ARNT2 MORF4L1 C15orf40 IDH3A ABHD17C HOMER2 ETFA SCAMP2 TLNRD1 COX5A SCAPER SKIC8 RCN2 CSK WHAMM MINAR1 MPI TBC1D2B FBXO22 FAM219B NEIL1 SAXO2 PPCDC SNUPN HMG20A ULK3 SCAMP5 ZFAND6 MEX3B CTSH RPP25 SIN3A PTPN9 HYKK
Column: ADVS-12-2501734-s002.pdf-150-ENSG00000179151

Genes (56): PDE8A NR2F2 LYSMD4 TICRR FURIN ARRDC4 IGF1R LRRC28 ZNF774 UNC45A MRPL46 MFGE8 SLCO3A1 CHD2 SEC11A SEMA4B FAM174B ARPIN WDR73 MESP1 FANCI ZNF710 AP3S2 BNC1 AKAP13 TTC23 MEF2A SYNM NGRN HDGFL3 KLHL25 AEN IDH2 MAN2A2 ZSCAN2 BLM ALPK3 NMB ZNF592 PRC1 DET1 VPS33B HAPLN3 IQGAP1 ABHD2 POLG KIF7 GDPGP1 CRTC3 MRPS11 ISG20 HDDC3 GOLGA6L4 CIB1 PEX11A RCCD1
Column: ADVS-12-2501734-s002.pdf-151-ENSG00000260579

Genes (55): CCDC78 ALDH1A3 BAIAP3 WFIKKN1 UQCC4 IFT140 LINS1 TARS3 RAB11FIP3 SNRPA1 RHBDL1 SSTR5 CIAO3 UNKL WDR90 RHBDF1 FBXL16 NME4 ANTKMT RGS11 CHSY1 RHOT2 METRN MCRIP2 STUB1 UBE2I RAB40C FAM234A POLR3K TM2D3 LMF1 TELO2 GNPTG MPG AXIN1 CAPN15 SELENOS TSR3 MRPL28 JMJD8 RPUSD1 DECR2 CLCN7 CRAMP1 PGAP6 ASB7 LUC7L NPRL3 LRRK1 CHTF18 METTL26 HAGHL PIGQ WDR24 SNRNP25
Column: ADVS-12-2501734-s002.pdf-152-ENSG00000270127

Genes (54): NHERF2 TEDC2 NDUFB10 BRICD5 GFER HAGH RAB26 MSRB1 ZNF205 E4F1 NTHL1 IL32 PGP ABCA3 ZNF213 EME2 ATP6V0C ECI1 FLYWCH2 PKMYT1 TRAF7 TSC2 CCNF RNPS1 ZNF200 SYNGR3 HCFC1R1 FLYWCH1 SPSB3 TNFRSF12A RPS2 TBC1D24 ZNF598 KREMEN2 MAPK8IP3 NME3 CASKIN1 SRRM2 THOC6 TBL3 KCTD5 PKD1 DNASE1L2 CLDN6 PAQR4 MRPS34 AMDHD2 ELOB PDPK1 PRSS27 PRSS22 MLST8 NUBP2 FAHD1
Column: ADVS-12-2501734-s002.pdf-153-ENSG00000206053

Genes (56): MGRN1 CARHSP1 RMI2 CLEC16A UBN1 ADCY9 VASN CORO7 IFT38 CPPED1 PAM16 CDIP1 NPIPB2 TNFRSF17 TMEM186 UBALD1 ATF7IP2 SLX4 TRAP1 ALG1 GSPT1 USP7 GLIS2 PPL TXNDC11 DEXI ZNF174 HAPSTR1 EEF2KMT ROGDI ANKS3 ZC3H7A SNN DNAJA3 NUDT16L1 DNASE1 NAGPA RSL1D1 GLYR1 NAA60 SNX29 SOCS1 TIGD7 LITAF ZNF500 ZNF75A HMOX2 TFAP4 NUBP1 CREBBP NMRAL1 PMM2 METTL22 ZSCAN32 EMP2 ERCC4
Column: ADVS-12-2501734-s002.pdf-154-ENSG00000006194

Genes (49): NPIPA6 PDXDC1 GPRC5B ABCC6 LDAF1 NPIPA5 DNAH3 NOMO3 ERI2 USP31 COG7 NPIPA8 IQCK EARS2 EEF2K ITPRIPL2 TMC5 ARL6IP1 RRN3 THUMPD1 NPIPA1 NDE1 NPIPB5 POLR3E TMC7 GDE1 COQ7 CCP110 NPIPB4 MARF1 SMG1 NOMO1 UQCRC2 GGA2 PARN ABCC1 BFAR KNOP1 BMERB1 RPS15A MOSMO LYRM1 NTAN1 REXO5 CDR2 DCUN1D3 CEP20 METTL9 VPS35L
Column: ADVS-12-2501734-s002.pdf-155-ENSG00000186260

Genes (51): XPO6 SEZ6L2 EIF3CL ATXN2L PPP4C ASPHD1 SBK1 RBBP6 SGF29 ALDOA HIRIP3 DCTN5 BOLA2B INO80E PALB2 TNRC6A MAZ CLN3 NPIPB11 NFATC2IP TUFM LCMT1 SPNS1 MAPK3 DOC2A PRRT2 NSMCE1 LAT QPRT NDUFAB1 PLK1 SULT1A3 GTF3C1 NPIPB12 SH2B1 TLCD3B ARHGAP17 MVP KIF22 TMEM219 CORO1A ATP2A1 TAOK2 KATNIP EIF3C KCTD13 CDIPT RABEP2 ZKSCAN2 IL4R KDM8
Column: ADVS-12-2501734-s002.pdf-156-ENSG00000103353

Genes (56): NKD1 ITFG1 DCTPP1 SEPHS2 ZNF629 ADCY7 FBRS ZNF764 HEATR3 CFAP119 LONP2 ZNF768 ZNF688 HSD3B7 N4BP1 CNEP1R1 KAT8 ZNF646 SRCAP FBXL19 SIAH1 HNRNPA1L3 HDIP1 STX4 RUSF1 KRABD5 SHCBP1 ZNF48 SETD1A RNF40 ZNF689 ARMC5 ORC6 PRSS53 NETO2 ZNF668 ZNF747 BRD7 ORAI3 PRR14 CYLD GPT2 ZNF267 DNAJA2 ZNF771 VPS35 BCL7C PHKG2 VKORC1 TBC1D10B FUS BCKDK TENT4B PHKB TGFB1I1 STX1B
Column: ADVS-12-2501734-s002.pdf-157-ENSG00000169217

Genes (57): NAE1 TK2 NLRC5 HERPUD1 CCDC102A CMTM3 NDRG4 USB1 CMTM1 IRX3 MMP15 GINS3 PLLP COQ9 CKLF RPGRIP1L CX3CL1 PSME3IP1 CMTM4 KATNB1 IRX5 MT2A RSPRY1 GOT2 NUP93 MT1X CSNK2A2 PDP2 RBL2 ARL2BP BEAN1 POLR2C AMFR MT1M CIAPIN1 LPCAT2 CNOT1 CKLF-CMTM1 MT1E CFAP263 SETD6 FTO MT1F DYNC1LI2 ADGRG1 CFAP20 ZNF319 RRAD CDH8 CPNE2 SLC38A7 OGFOD1 AKTIP DOK4 BBS2 NUDT21 KIFC3
Column: ADVS-12-2501734-s002.pdf-158-ENSG00000177200

Genes (59): HAS3 ACD PDF THAP11 ELMO3 PARD6A HSD11B2 TSNAXIP1 SLC7A6OS EDC4 TERF2 CTCF NFATC3 NUTF2 SLC12A4 DUS2 ZFP90 PDPR RIPOR1 SNTB2 CENPT PSKH1 NIP7 NFAT5 GFOD2 UTP4 HSF4 TRADD FHOD1 NOB1 CYB5B SLC7A6 PHAF1 CHTF8 TMEM208 FBXL8 NQO1 SLC9A5 DDX28 COG8 NOL3 C16orf86 PSMB10 PLEKHG4 ENKD1 PLA2G15 VPS4A PRMT7 LCAT E2F4 RANBP10 CBFB CES2 CARMIL2 TANGO6 WWP2 B3GNT9 ATP6V0D1 MATCAP1
Column: ADVS-12-2501734-s002.pdf-159-ENSG00000166595

Genes (52): CDYL2 RFWD3 AP1G1 DDX19B EXOSC6 TMEM170A ZNF19 DHODH ATMIN CENPN BCAR1 ADAT1 GAN DDX19A ATXN1L CMTR2 WWOX TERF2IP LDHD DHX38 SYCE1L GCSH FCSK ZNF821 MTSS2 PLCG2 C16orf46 TMEM231 CFDP1 KARS1 ZNF23 GLG1 COG4 GABARAPL2 PSMD7 ZNRF1 MLKL SF3B3 WDR59 CMIP PMFBP1 TXNL4B CMC2 VAC14 AARS1 ST3GAL2 ZFHX3 IST1 MON1B ZFP1 NUDT7 PHLPP2
Column: ADVS-12-2501734-s002.pdf-160-ENSG00000247228

Genes (54): SPATA2L FOXC2 MBTPS1 HSBP1 ZNF778 TAF1C ZC3H18 TRAPPC2L KLHDC4 ZCCHC14 MAP1LC3B CYBA ZNF469 ACSF3 USP10 CLMB OSGIN1 ANKRD11 EMC8 COX4I1 APRT MTHFSD SPG7 RPL13 VPS9D1 HSDL1 MEAK7 CHMP1A SLC7A5 FBXO31 BANP FOXL1 CPNE7 ZDHHC7 JPH3 CRISPLD2 MLYCD MVD CDH15 C16orf95 KIAA0513 CDT1 RNF166 CDK10 SPATA33 PIEZO1 COTL1 GINS2 CDH13 GALNS ZFPM1 CTU2 GSE1 KLHL36
Column: ADVS-12-2501734-s002.pdf-161-ENSG00000135698

Genes (49): DPH1 SCARF1 TIMM22 CLUH PRPF8 RPH3AL TUBB3 RFLNB TSR1 MNT WDR81 METTL16 SLC43A2 YWHAE LIAT1 HIC1 SHPK PAFAH1B1 DBNDD1 TAX1BP3 FANCA TLCD2 RTN4RL1 DEF8 CTNS PITPNA NXN GLOD4 VPS53 RPA1 SMYD4 ABR MYO1C SMG6 SPIRE2 TLCD3A TCF25 SRR GEMIN4 CRK DRC4 RILP EMC6 MRM3 MC1R SGSM2 P2RX5 RAP1GAP2 INPP5K
Column: ADVS-12-2501734-s002.pdf-162-ENSG00000158805

Genes (56): NLRP1 RNASEK ARRB2 CAMTA2 DHX33 HASPIN CAMKK1 SPAG7 MIS12 ASGR1 PHF23 GABARAP ACADVL ENO3 DLG4 KIF1C SPNS2 INCA1 PIMREG DERL2 ZNF594 RABEP1 MINK1 ZNF232 MED11 RNF167 BACC1 ZZEF1 CTDNEP1 KIAA0753 PSMB6 MED31 NUP88 PLD2 RPAIN MYBBP1A UBE2G1 TXNDC17 DVL2 C17orf107 NCBP3 CXCL16 PFN1 SLC16A13 C1QBP WSCD1 EIF5A PITPNM3 ATP2A3 VMO1 CYB5D2 PELP1 ELP5 SLC25A11 ANKFY1 GPS2
Column: ADVS-12-2501734-s002.pdf-163-ENSG00000083457

Genes (60): ADORA2B ELAC2 TP53 MAP2K4 TNK1 PMP22 SOX15 TVP23C KDM6B TMEM102 KCTD11 ADPRM WRAP53 EFNB3 EIF4A1 CYB5D1 BORCS6 SCO1 FXR2 TMEM256 ARHGAP44 TTC19 TRAPPC1 CTC1 MPDU1 ALOXE3 HES7 POLR2A MYH10 SAT2 VAMP2 ACAP1 FGF11 NDEL1 SENP3 USP43 AURKB STX8 CNTROB PER1 RANGRF COX10 CHRNB1 NAA38 KCNAB3 NTN1 CHD3 ZNF286A TNFSF12 RPL26 TMEM107 TRIM16 PFAS ZSWIM7 SLC25A35 MYH3 RNF227 ZBTB4 ZNF18 NLGN2
Column: ADVS-12-2501734-s002.pdf-164-ENSG00000215041

Genes (48): MPRIP TNFAIP1 KSR1 MED9 SPECC1 FLII CENPV DHRS7B DRC3 GID4 PIGL B9D1 IFT20 MAP2K3 ATPAF2 SREBF1 ALDH3A2 PEMT NLK MAPK7 USP22 DRG2 TOM1L2 WSB1 FLCN LLGL1 TOP3A NT5M AKAP10 LRRC75A LYRM9 COPS3 TVP23B TMEM97 EPN2 UBB TRPV2 SACK1G TMEM11 FOXO3B ZNF624 PLD6 PRPSAP2 ALKBH5 SMCR8 RAI1 MIEF2 SHMT1
Column: ADVS-12-2501734-s002.pdf-165-ENSG00000141027

Genes (49): ERAL1 CPD UTP6 FLOT2 NF1 SPAG5 ALDOC UNC119 SSH2 SUPT6H NUFIP2 RNF135 CORO6 RPL23A CRLF3 NSRP1 RAB34 SARM1 TEFM TRAF4 ABHD15 ADAP2 SUZ12 GIT1 PROCA1 COPRS TP53I13 DHRS13 EFCAB5 LRRC37B BLTP2 SDF2 PHF12 RAB11FIP4 NEK8 GOSR1 FAM222B MYO18A PIGS ATAD5 C17orf75 RHOT1 ANKRD13B SLC46A1 TLCD1 BLMH TAOK1 VMA12 RSKR
Column: ADVS-12-2501734-s002.pdf-166-ENSG00000004142

Genes (62): STAT5B CCR10 ORMDL3 TOP2A GRB7 KRT32 KRT15 MIEN1 STAT3 THRA KCNH4 CDC6 SMARCE1 GSDMB FKBP10 TCAP MSL1 WIPF2 PGAP3 MED24 CNP CASC3 NKIRAS2 RAPGEFL1 CSF3 MLX IGFBP4 KAT2A KRT10 HAP1 KRTAP2-4 RETREG3 TUBG2 GHDC NT5C3B CAVIN1 WNK4 PSMD3 ODAD4 TUBG1 ERBB2 EZH1 NR1D1 PLEKHH3 RARA PSMC3IP VPS25 KLHL11 KRT16 HSD17B1 KRTAP2-3 P3H4 ATP6V0A1 EIF1 JUP CNTNAP1 COASY NAGLU RAB5C ACLY DNAJC7 STAT5A
Column: ADVS-12-2501734-s002.pdf-168-ENSG00000131748

Genes (55): SLC25A39 UBTF KIF18B ITGA2B FAM171A2 NAGS MPP3 AOC2 HROB AARSD1 MEIOC BRCA1 NBR1 TMEM101 RPL27 ATXN7L3 DCAKD MAP3K14 HEXIM1 GRN EFTUD2 FZD2 PLCD3 PTGES3L ACBD4 PLEKHM1 RUNDC3A AOC3 ETV4 C1QL1 NMT1 ARL4D VAT1 BECN1 CCDC43 G6PC3 HDAC5 DBF4B GJC1 MAPT GPATCH8 MPP2 CNTD1 ADAM11 TMUB2 DHX8 LSM12 IFI35 DUSP3 RND2 ARHGAP27 RUNDC1 PSME3 FMNL1 HEXIM2
Column: ADVS-12-2501734-s002.pdf-169-ENSG00000183978

Genes (48): LRRC37A ZNF652 TBKBP1 NPEPPS DLX4 SP6 ATP5MC1 ARL17B KAT7 SNF8 LRRC37A2 OSBPL7 SAMD14 HOXB6 CDC27 CDK5RAP3 HOXB4 PPP1R9B HOXB9 LRRC46 NFE2L1 NSF HOXB7 FAM117A SLC35B1 ITGA3 PNPO SPOP MRPL10 WNT3 PDK2 CALCOCO2 IGF2BP1 HOXB3 KPNB1 ITGB3 ARL17A CBX1 SP2 HOXB2 HOXB13 SCRN2 HOXB5 EFCAB13 GOSR2 SNX11 UBE2Z PHB1
Column: ADVS-12-2501734-s002.pdf-170-ENSG00000120071

Genes (57): PTRH2 MKS1 SPATA20 C17orf67 SRSF1 YPEL2 RPS6KB1 EME1 NOG NME1 VEZF1 AKAP1 XYLT2 TOM1L1 CLTC MRPS23 ANKRD40 CA10 VMP1 LUC7L3 RNFT1 COIL MSI2 PPM1D MTMR4 TRIM25 LRRC59 APPBP2 UTP18 CUEDC1 ACSF2 RSAD1 SUPT4H1 MMD MRPL27 TUBD1 TOB1 ABCC3 DGKE TRIM37 GDPD1 PRR11 MBTD1 STXBP4 SKA2 COX11 RAD51C DYNLL2 SCPEP1 NME2 USP32 HEATR6 SPAG9 SMG8 BCAS3 PCTP DHX40
Column: ADVS-12-2501734-s002.pdf-171-ENSG00000236472

Genes (57): MRC2 TACO1 CYB561 SMURF2 COG1 NHERF1 PSMD12 VCF1 GNA13 PRKAR1A AMZ2 RPL38 C17orf58 TEX2 ABCA10 AXIN2 SLC38A12 PITPNC1 BRIP1 PRKCA MTNAP1 DCAF7 KCNJ2 TLK2 MED13 ABCA5 KPNA2 DDX42 TANC2 BPTF NAT9 TBX2 SMARCD2 CEP112 FTSJ3 SOX9 NOL11 LIMD2 INTS2 SLC39A11 METTL2A POLG2 GPRC5C CDC42EP4 MAP3K3 CEP95 ERN1 KCNJ16 STRADA PSMC5 WIPI1 HELZ CCDC47 FDXR DDX5 LRRC37A3 ARSG
Column: ADVS-12-2501734-s002.pdf-172-ENSG00000267280

Genes (59): SLC16A5 CDR2L BIRC5 TRIM65 UBE2O MRPS7 SPHK1 MGAT5B RHBDF2 SEPTIN9 GRB2 GALK1 UNK RECQL5 TMC8 UBALD2 SRP68 FBF1 JMJD6 JPT1 ZACN SRSF2 CASKIN2 SUMO2 ARMC7 TMEM94 MXRA7 UNC13D ST6GALNAC2 ACOX1 TRIM47 TMC6 SYNGR2 MIF4GD ITGB4 MFSD11 TSEN54 GGA3 TNRC6C METTL23 QRICH2 LLGL2 NUP85 WBP2 ATP5PD EXOC7 EVPL SAP30BP H3-3B PRPSAP1 SLC25A19 AFMID SEC14L1 CDK3 TK1 MRPL58 MRPL38 NT5C KCTD2
Column: ADVS-12-2501734-s002.pdf-173-ENSG00000167861

Genes (54): TIMP2 NDUFAF8 PCYT2 NPTX1 EIF4A3 CBX2 NPLOC4 RAC3 CCDC137 SGSH CEP131 TSPAN10 RPTOR P4HB ACTG1 OXLD1 CENPX ENGASE DCXR ARL16 ASPSCR1 CCDC40 ANAPC11 SIRT7 ENDOV PGS1 FAAP100 CHMP6 CANT1 MCRIP1 ALYREF C1QTNF1 LMTK1 BAIAP2 CBX4 SLC26A11 PYCR1 RNF213 SLC38A10 MRPL12 DNAH17 SLC25A10 USP36 NOTUM CBX8 LRRC45 LGALS3BP GAA TEPSIN ARHGDIA HGS TBC1D16 MAFG CYTH1
Column: ADVS-12-2501734-s002.pdf-174-ENSG00000184557

Genes (50): NAPG TGIF1 TWSG1 RAB31 SMCHD1 WDR45B ANKRD12 LPIN2 FASN NARF TBCD VAPA SPIRE1 ENOSF1 FOXK2 PRELID3A GPS1 FN3K AFG3L2 HEXD SLC16A3 THOC1 OGFOD3 DUS1L NDC80 RAB12 METRNL ZBTB14 QTGAL PPP4R1 CCDC57 CSNK1D RAB40B MTCL1 METTL4 YES1 CHMP1B MPPE1 PTPRM TUBB6 IMPA2 SECTM1 FN3KRP NDUFV2 MYL12A TYMS USP14 MYL12B CYBC1 RALBP1
Column: ADVS-12-2501734-s002.pdf-175-ENSG00000169733

Genes (58): ZNF519 MIB1 RPRD1A HAUS1 KIAA1328 OSBPL1A ZNF24 C18orf21 RNMT KCTD1 TRAPPC8 CEP76 SLC39A6 EPG5 RMC1 ELP2 TTC39C LAMA3 SNRPD1 RBBP8 DSG2 RNF125 TAF4B GREB1L NPC1 MIMS1 FHOD3 MAPRE2 PTPN2 SEH1L ANKRD29 ZSCAN30 RNF138 RIOK3 GATA6 GALNT1 SLC35D4 PIK3C3 INO80C IMPACT ROCK1 SS18 TPGS2 ZNF396 DSC3 CABLES1 ATP5F1A B4GALT6 ZNF397 GAREM1 CABYR KLHL14 CDH2 ESCO1 DSC2 MOCOS CEP192 ABHD3
Column: ADVS-12-2501734-s002.pdf-176-ENSG00000128789

Genes (60): NARS1 KDSR CNDP2 NEDD4L FECH ATP8B1 SMAD7 SERPINB8 LMAN1 ALPK2 TXNL1 ONECUT2 SMAD4 RNF152 SEC11C SMAD2 TMX3 C18orf32 IER3IP1 PMAIP1 DSEL PHLPP1 ZNF407 SKA1 PTGR3 BCL2 MYO5B PIGN ACAA2 RPL17 MALT1 CYB5A RELCH WDR7 ELAC1 PIAS2 CTIF ZNF532 CXXC1 RTTN LIPG MEX3C RAB27B HDHD2 TIMM21 MBD1 CFAP53 CCDC102B ZCCHC2 POLI TNFRSF11A DYM HMSD SOCS6 CCDC68 C18orf54 CCBE1 VPS4B ME2 MBD2
Column: ADVS-12-2501734-s002.pdf-177-ENSG00000152242

Genes (60): ITPA SNPH LZTS3 C20orf96 MBP HSBP1L1 VPS16 RBFA PANK2 ZNF516 CSNK2A1 PARD6G RNF24 TRIB3 PSMF1 PCED1A ZNF343 FASTKD5 SLC66A2 SIRPB2 FKBP1A SMOX ATP9B ADNP2 SPEF1 MAVS CDC25B PTPRA SDCBP2 TXNL4A UBOX5 PRNP STK35 SIRPA NRSN2 GNRH2 DDRGK1 RAD21L1 AP5S1 RBCK1 MRPS26 SIRPB1 TMEM74B CTDP1 IDH3B RASSF2 NFATC1 SOX12 SRXN1 TBC1D20 FAM110A NOP56 DNAAF9 ATRN SNRPB NSFL1C CENPB ADISSP ZNF236 SLC4A11
Column: ADVS-12-2501734-s002.pdf-178-ENSG00000179981

Genes (61): SMIM26 MKKS KIF16B GPCPD1 CRLS1 RIN2 RRBP1 GINS1 TASP1 MGME1 KIZ PCNA TMX4 NXT1 DTD1 RBBP9 ANKEF1 MCTS2 PLCB1 ZNF337 PET117 GZF1 SLX4IP KAT14 NANP XRN2 ZNF133 SNRPB2 ENTPD6 BTBD3 DZANK1 NINL POLR3F ID1 CDS2 PYGB ABHD12 MACROD2 JAG1 LRRN4 CRNKL1 TRMT6 APMAP FERMT1 SHLD1 ISM1 MCM8 PLCB4 HM13 RALGAPA2 ESF1 SEC23B SNX5 TMEM230 NDUFAF5 ACSS1 CST3 BFSP1 NAPB DSTN NAA20
Column: ADVS-12-2501734-s002.pdf-179-ENSG00000089057

Genes (60): CBFA2T2 SLA2 EIF2S2 MYL9 PIGU RAB5IF EPB41L1 PHF20 TRPC4AP MAPRE1 UQCC1 EDEM2 NOL4L NCOA6 SPAG4 NECAB3 ASXL1 PXMP4 ACSS2 PDRG1 AAR2 RBM12 ERGIC3 TPX2 CDK5RAP1 TLDC2 PLAGL2 TGIF2 SNTA1 MAP1LC3A TM9SF4 CEP250 ITCH GGT7 ROMO1 ZNF341 KIF3B EIF6 E2F1 NFS1 MMP24 RALY DSN1 NDRG3 RBM39 GSS MYLK2 CHMP4B SCAND1 CPNE1 AHCY MMP24OS DNMT3B DYNLRB1 POFUT1 DLGAP4 MTCL2 PROCR TP53INP2 COMMD7
Column: ADVS-12-2501734-s002.pdf-180-ENSG00000171552

Genes (58): TOMM34 TOP1 ZSWIM1 ACOT8 YWHAB MYBL2 CHD6 CTNNBL1 ZHX3 MANBAL WFDC2 BLCAP PIGT MATN4 PCIF1 OSER1 SYS1 SRC SACK1D SLC12A5 DHX35 SDC4 TTPAL RPN2 SPATA25 NCOA5 RBL1 TTI1 JPH2 UBE2C SERINC3 L3MBTL1 TGM2 PLCG1 CD40 ZNF335 SRSF6 SNX21 TOX2 PLTP RALGAPB KIAA1755 RPRD1B ADA PKIG FITM2 STK4 MROH8 DBNDD2 ACTR5 IFT52 DNTTIP1 ZSWIM3 CTSA PABPC1L SGK2 LPIN3 NEURL2
Column: ADVS-12-2501734-s002.pdf-181-ENSG00000101347

Genes (55): STX16 CTSZ UBE2V1 AURKA VAPB PPP1R3D PTPN1 TP53RK DDX27 RAE1 SPATA2 CSE1L CYP24A1 PRELID3B ZMYND8 TFAP2C PFDN4 DPM1 SNAI1 MIMS2 NCOA3 MOCS3 ZNF217 SALL4 KCNB1 GNAS TAF4 NFATC2 SLC9A8 SYCP2 RNF114 PMEPA1 RAB22A PARD6B ZNFX1 ATP5F1E NELFCD FAM217B RBM38 RTF2 CEBPB CSTF1 ARFGEF2 BCAS4 ELMO2 DOK5 PREX1 ZFP64 RIPOR3 SULF2 PEDS1 STAU1 ATP9A B4GALT5 ADNP
Column: ADVS-12-2501734-s002.pdf-182-ENSG00000080189

Genes (56): RNF126 FNDC11 C20orf204 NTSR1 SAMD10 OSBPL2 PRPF6 MRGBP TCEA2 PCMTD2 MISP RPS21 CDC34 PPDPF OGFR DNAJC5 LIME1 TPD52L2 HELZ2 MADCAM1 C2CD4C CABLES2 GID8 YTHDF1 POLRMT MTG2 PSMA7 SLCO4A1 SOX18 MIER2 PALM ADRM1 SS18L1 SLC2A4RG HCN2 ZGPAT STMN3 UCKL1 LAMA5 ZNF512B ARFGAP1 ARFRP1 BSG EEF1A2 SPMAP2 FSTL3 PLPP2 DIDO1 ZBTB46 RGS19 GMEB2 TCFL5 MYT1 RTEL1 TPGS1 OPRL1
Column: ADVS-12-2501734-s002.pdf-183-ENSG00000149657

Genes (56): ADAT3 KISS1R ATP8B3 MOB3A APC2 AP3D1 MKNK2 PLPPR3 SPPL2B OAZ1 FAM174C CSNK1G2 MBD3 PWWP3A GRIN3B RPS15 WDR18 PTBP1 REEP6 BTBD2 SF3A2 CBARP SCAMP4 C19orf25 GPX4 LSM7 IZUMO4 POLR2E PCSK4 CFD ARID3A UQCR11 JSRP1 REXO1 ABHD17A TCF3 ABCA7 CIRBP PLEKHJ1 SBNO2 CNN2 MED16 MEX3D MIDN ARHGAP45 DAZAP1 NDUFS7 AMH R3HDM4 GAMT DOT1L STK11 ATP5F1D TMEM259 KLF16 ADAMTSL5
Column: ADVS-12-2501734-s002.pdf-184-ENSG00000267530

Genes (52): NCLN EBI3 SAFB2 TLE5 HMG20B SGTA DOHH TLE6 CHAF1A TLE2 DAPK3 TINCR EEF2 SAFB SEMA6B ZNF57 LMNB2 MRPL54 TIPE1 TICAM1 ZBTB7A HDGFL2 STAP2 NFIC GNA11 MFSD12 MPND SH3GL1 DPP9 TBXA2R PLIN3 SIRT6 PTPRS MAP2K2 ZNF555 PIP5K1C MYDGF SLC39A3 ZNF554 YJU2 FZR1 FSD1 GADD45B APBA3 PIAS4 UBXN6 THOP1 CACTIN FEM1A RPL36 KDM4B ZNF77
Column: ADVS-12-2501734-s002.pdf-185-ENSG00000099800

Genes (63): TIMM44 ADGRE1 ZNF317 ZNF557 CLPP LRRC8E PRR22 STXBP2 CERS4 ZNF559 ZNF426 GTF2F1 INSR ZNF414 ARHGEF18 XAB2 DUS3L ZNF699 TUBB4A GPR108 RFX2 PEX11G CAMSAP3 ELAVL1 ZNF558 PNPLA6 SH2D3A HNRNPM TGFBR3L MCOLN1 MAP2K7 ZNF266 TNFSF9 CAPS MLLT1 PET100 CD320 ZNF562 SNAPC2 RAB11B EVI5L VMAC C3 MARCHF2 ALKBH7 ZNF358 NDUFA11 KHSRP PSPN LONP1 HSD11B1L ZNF561 CD70 CTXN1 TRAPPC5 TRIP10 ZNF121 ADAMTS10 NDUFA7 RPS28 ANGPTL4 RANBP3 SLC25A23
Column: ADVS-12-2501734-s002.pdf-186-ENSG00000174917

Genes (60): CDC37 ZNF653 KEAP1 ZGLP1 SHFL PDE4A PPAN PRKCSH TIMM29 LDLR P2RY11 ZNF433 CARM1 ZNF44 ZNF823 SMARCA4 EIF3G KRI1 CDKN2D DNMT1 ZNF69 ATG4D TYK2 DNM2 UBL5 ODAD3 PIN1 AP1M2 FBXL12 ECSIT RAVER1 ZNF441 TMED1 SWSAP1 YIPF2 ZNF700 ZNF844 RAB3D MRPL4 ELOF1 CCDC159 PLPPR2 TMEM205 QTRT1 ANGPTL6 ZNF136 ICAM3 ILF3 RGL3 ICAM5 ICAM4 S1PR5 ZNF440 ICAM1 ZNF878 EPOR ZNF627 SLC44A2 S1PR2 SPC24
Column: ADVS-12-2501734-s002.pdf-187-ENSG00000196605

Genes (63): RAD23A AKAP8L DNAJB1 BRD4 ZNF443 IL27RA CC2D1A TNPO2 MRI1 STX10 TRMT1 BRME1 ADGRE2 WDR83 ZNF799 NACC1 DDX39A HACL2 MAST1 ZSWIM4 ZNF333 ASF1B YJU2B GCDH ADGRE5 LYL1 JUNB WIZ PTGER1 DHPS SYDE1 NDUFB7 HOOK2 TRIR RNASEH2A TPM4 FARSA GADD45GIP1 PKN1 AKAP8 GIPC1 DCAF15 ZNF490 NFIX MISP3 TECR ZNF442 ADGRL1 DNASE2 C19orf53 FBXW9 SAMD1 ZNF791 IER2 MAN2B1 PALM3 CALR PRDX2 PRKACA GET3 RTBDN RFX1 WDR83OS
Column: ADVS-12-2501734-s002.pdf-188-ENSG00000188868

Genes (62): USE1 GTPBP3 SIN3B ABHD8 C19orf44 PDE4C COLGALT1 KLF2 ARMC6 TMEM59L ARRDC2 RAB3A PGPEP1 SSBP4 COPE HAUS8 KLHL26 CERS1 MAP1S UNC13A CRLF1 BABAM1 ISYNA1 DDX49 FCHO1 MYO9B DDA1 SLC25A42 GDF15 CCDC124 SUGP2 MPV17L2 JUND HOMER3 AP1M1 ANO8 ELL LSM4 NR2F6 MAST3 PGLS CHERP SLC27A1 REX1BD FAM32A TMEM38A EPS15L1 UPF1 KXD1 MVB12A RPL18A CRTC1 SLC35E1 KCNN1 SMIM7 IQCN UBA52 OCEL1 MRPL34 TMEM161A FKBP8 MED26
Column: ADVS-12-2501734-s002.pdf-189-ENSG00000167461

Genes (49): ZNF730 ZNF43 ZNF675 ZNF493 ZNF431 ZNF90 ZNF738 ZNF726 ZNF506 YJEFN3 ZNF99 PBX4 NR2C2AP CILP2 GMIP ZNF429 ZNF101 ZNF626 ZNF93 ZNF254 ZNF492 ZNF681 ZNF430 ZNF91 ZNF724 PLEKHF1 ZNF66 LPAR2 ATP13A1 ZNF708 NDUFA13 SUGP1 ZNF737 MAU2 GATAD2A URI1 ZNF253 ZNF100 C19orf12 UQCRFS1 RFXANK ZNF85 ZNF682 TSSK6 ZNF714 CCNE1 ZNF98 ZNF14 POP4
Column: ADVS-12-2501734-s002.pdf-190-ENSG00000254901

Genes (60): THAP8 NPHS1 RGS9BP LSM14A HAUS5 CEBPG ZNF181 FAAP24 ZNF302 USF2 ALKBH6 NFKBID FXYD5 POLR2I PEPD PSENEN LIN37 ZNF146 DPY19L3 RHPN2 U2AF1L4 LRFN3 GARRE1 LRP3 CLIP3 KIRREL2 APLP1 GRAMD1A PDCD5 ZNF792 WDR62 ZNF599 DMKN CEP89 ZNF529 GPATCH1 PROSER3 GPI TBCB TMEM147 ZFP14 ZNF30 LSR RBM42 KCTD15 ARHGAP33 ZNF566 SCN1B SDHAF1 ZNF260 NUDT19 ZNF382 ZFP82 PDCD2L CAPNS1 ANKRD27 WTIP COX6B1 UBA2 ZNF565
Column: ADVS-12-2501734-s002.pdf-191-ENSG00000168813

Genes (57): DPF1 YIF1B ZNF567 ZNF540 ZNF850 PLEKHG2 NFKBIB SAMD4B ZNF793 PSMD8 ZNF568 FBL ECH1 ZNF607 ZNF383 TIMM50 ZNF829 ACP7 ZNF585B CATSPERG MED29 SUPT5H ZNF875 ZNF420 ZNF570 FBXO17 RPS16 ZFP30 ZNF571 PAF1 LRFN1 ZNF790 SARS2 EID2 SPINT2 ACTN4 KCNK6 SPRED3 TSLIG3C ZNF345 MRPS12 CAPN12 SIPA1L3 ZNF527 EIF3K HNRNPL ZNF569 FBXO27 SIRT2 EID2B ZFP36 PAK4 C19orf33 ZNF585A DYRK1B DLL3 ZNF573
Column: ADVS-12-2501734-s002.pdf-192-ENSG00000197808

Genes (65): CCDC97 COQ8B RAB4B AXL DMAC2 ZNF780A DEDD2 PSG1 RPS19 ACTMAP ZNF780B B9D2 PHLDB3 ZNF575 ERFL LTBP4 ERF HNRNPUL1 KCNN4 PSG5 CNFN SNRPA MEGF8 PLD3 SMG9 PRR19 LYPD5 PSG9 PLAUR IRGQ ETHE1 POU2F2 SERTAD3 C19orf47 ZNF574 CYP2S1 BLVRB NUMBL CD177 TMEM145 GSK3A PAFAH1B3 PSG4 SERTAD1 RABAC1 TGFB1 XRCC1 SRRM5 EGLN2 ARHGEF1 ZNF428 MAP3K10 AKT2 ZNF546 EXOSC5 PRX ZNF576 LIPE ITPKC TMEM91 ZNF526 CADM4 CIC ATP1A3 SHKBP1
Column: ADVS-12-2501734-s002.pdf-193-ENSG00000013275

Genes (60): CCDC61 RTN2 IRF2BP1 SNRPD2 GIPR ZNF233 PPP1R37 ERCC1 BCL3 ZNF235 RELB CALM3 FBXO46 ZNF404 ZNF284 ZNF222 TRAPPC6A BCAM PPP1R13L ZNF180 ZNF224 ZNF226 ZNF285 ZNF45 ZNF223 VASP NOVA2 PPM1N DMWD QPCTL BLOC1S3 SIX5 CLPTM1 TOMM40 KLC3 ZNF225 EML2 ERCC2 MYPOP PPP5C CEACAM19 GEMIN7 ZNF227 SYMPK OPA3 FOSB ZNF155 ZNF112 ZNF234 DMPK ZNF230 MARK4 APOE NECTIN2 APOC1 PVR ZNF296 ZNF221 POLR1G CLASRP
Column: ADVS-12-2501734-s002.pdf-194-ENSG00000167637

Genes (61): SELENOW KCNJ14 EHD2 PLEKHA4 PPP1R15A PIH1D1 SPHK2 TMEM160 SAE1 DHX34 C19orf73 EMP3 SLC6A16 BBC3 LMTK3 FKRP PLA2G4C ARHGAP35 INAFM1 FUT1 CA11 GYS1 DBP SLC1A5 RPL18 ZNF114 NAPA TMEM143 BAX SLC17A7 RASIP1 CYTH2 NOP53 BCAT2 HSD17B14 SNRNP70 ZSWIM9 KPTN DKKL1 LIG1 GRWD1 PPFIA3 FTL ZC3H4 NUCB1 STRN4 KDELR1 NPAS1 LIN7B CD37 AP2S1 CARD8 TRPM4 TEAD2 MAMSTR PRKD2 RUVBL2 GRIN2D CCDC9 MEIS3 BICRA
Column: ADVS-12-2501734-s002.pdf-195-ENSG00000197380

Genes (58): EMC10 POLD1 NUP62 ZNF600 ZNF611 PRRG2 BCL2L12 ETFB ZNF766 RRAS SCAF1 ZNF836 SPACA6 ZNF28 JOSD2 ZNF613 RPS11 SHANK1 ZNF175 LOC122539214 FUZ VRK3 ZNF473 PNKP ZNF614 IRF3 MED25 ZNF615 ATF5 ZNF350 ZNF83 RPL13A CTU1 ZNF577 ZNF701 ZNF649 PRR12 AP2A1 NR1H2 ZNF808 PRMT1 ZNF616 AKT1S1 ZNF610 ZNF432 ADM5 ZNF841 CLDND2 CLEC11A ZNF880 ZNF480 FCGRT NOSIP PPP2R1A TBC1D17 VSIG10L PTOV1 ZNF528
Column: ADVS-12-2501734-s002.pdf-196-ENSG00000161618

Genes (54): VSTM1 ZNF347 ZNF160 MYADM ZNF813 MBOAT7 ZNF579 ZNF761 ZNF816 PPP1R12C ZNF665 LENG8 HSPBP1 KMT5C NAT14 ZNF765 ZNF784 TMEM238 SSC5D NDUFA3 EPS8L1 ZNF865 FIZ1 TSEN34 TFPT CACNG7 ZNF845 PPP6R1 ZNF888 LENG1 CNOT3 PRPF31 DNAAF3 ZNF580 SBK3 ZNF628 UBE2S ZNF320 ISOC2 ZNF525 CACNG8 TNNT1 TMEM86B ZNF677 PRKCG BRSK1 ZNF524 RDH13 PTPRH OSCAR IL11 RPS9 RPL28 ZNF331
Column: ADVS-12-2501734-s002.pdf-197-ENSG00000204604

Genes (57): ZNF551 ZNF17 UBE2M ZNF814 ZNF544 ZNF805 ZNF324 ZNF549 ZNF552 ZNF773 TRIM28 ZBTB45 ZNF460 ZNF787 ZNF304 ZNF324B CHMP2A ZNF446 ZNF416 CCDC106 ZNF530 ZNF211 ZNF418 SLC27A5 ZNF274 ZNF749 ZNF543 ZNF586 ZNF444 ZNF419 ZNF776 U2AF2 ZNF587B ZSCAN22 ZNF587 ZNF264 ZNF548 ZNF71 ZNF134 ZNF584 ZNF606 AURKC ZIK1 TRAPPC2B ERVK3-1 ZNF256 EPN1 ZNF547 ZNF772 ZSCAN5A ZNF550 ZNF417 RPS5 ZSCAN18 ZNF837 ZNF329 ZNF497
Column: ADVS-12-2501734-s002.pdf-198-ENSG00000171425

Genes (50): TXNRD2 DGCR6 DGCR2 RTL10 DGCR6L HDHD5 ZNF74 YDJC USP18 YPEL1 SDF2L1 TMEM191C ATP6V1E1 CDC45 UFD1 SEPTIN5 IL17RA PPIL2 CLTCL1 KLHL22 BID ZDHHC8 BCL2L13 RTN4R DGCR8 GNB1L ESS2 TRMT2A PEX26 LZTR1 COMT MED15 SNAP29 UBE2L3 PI4KA RANBP1 TANGO2 MRPL40 HIC2 HIRA AIFM3 ARVCF MICAL3 SLC25A1 SCARF2 CRKL CCDC116 MZF1 THAP7 C22orf39
Column: ADVS-12-2501734-s002.pdf-199-ENSG00000267858

Genes (46): HSCB GUCD1 KREMEN1 TOP3B ASCC2 CHEK2 XBP1 ASPHD2 DDTL GGT1 CCDC117 MIF TFIP11 DDT NIPSNAP1 THOC5 BCR KIAA1671 ZMAT5 UQCR10 CHCHD10 EWSR1 SMARCB1 ZNRF3 PPM1F RGL4 SRRD RAB36 GRK3 SNRPD3 ADORA2A MN1 PITPNB NF2 AP1B1 ZNF70 LRRC75B TPST2 HPS4 GNAZ CABIN1 GAS2L1 SLC2A11 TTC28 SPECC1L RHBDD3
Column: ADVS-12-2501734-s002.pdf-200-ENSG00000100030

Genes (56): DEPDC5 MFNG TST MCM5 CDC42EP1 C1QTNF6 TCN2 PES1 SEC14L2 MYH9 MPST INPP5J OSBP2 RNF185 RASD2 SELENOM RBFOX2 RNF215 EIF3D PISD ELFN2 APOL2 HMGXB4 CCDC157 IFT27 SF3A1 RTCB FOXRED2 SLC35E4 PATZ1 SFI1 HMOX1 APOL1 YWHAH PRR14L CYTH4 MB APOL6 TBC1D10A MORC2 TOM1 PIK3IP1 FBXO7 LARGE1 CARD10 DUSP18 LIF KCTD17 LIMK2 TXN2 MTFP1 TUG1 DRG1 EIF4ENIF1 SMTN GGA1
Column: ADVS-12-2501734-s002.pdf-201-ENSG00000100330

Genes (59): DNAL4 APOBEC3C GTPBP1 KDELR3 DESI1 SUN2 EP300 L3MBTL2 C22orf23 MRTFA SLC25A17 ANKRD54 GCAT XPNPEP3 LGALS1 APOBEC3G DDX17 SYNGR1 CBX7 APOBEC3B PDGFB ATF4 PHF5A TMEM184B ACO2 TAB1 MIEF1 CBY1 CBX6 RPS19BP1 TOB2 RBX1 PMM1 MGAT3 APOBEC3F POLR2F TNRC6B TEF ZC3H7B EIF3L RPL3 ADSL PICK1 H1-0 PDXP MAFF JOSD1 APOBEC3D SGSM3 POLR3H PLA2G6 MICALL1 FAM227A RANGAP1 TOMM22 TRIOBP ST13 NPTXR CSNK1E
Column: ADVS-12-2501734-s002.pdf-202-ENSG00000100092

Genes (49): RRP7A SREBF2 FBLN1 A4GALT ZBED4 GRAMD4 POLDIP3 PHF21B SERHL2 MCAT TBC1D22A RTL6 CERK SIRAL2 CYB5R3 TRMU SNU13 SAMM50 SEPTIN3 TSPO SMIM45 ALG12 PPARA NDUFA6 SMDT1 TTLL1 PNPLA3 ATXN10 TCF20 NUP50 BIK NAGA WNT7B TTC38 RIBC2 BRD1 PRR5 CENPM PACSIN2 PRR5-ARHGAP8 GTSE1 CELSR1 KIAA0930 ARFGAP3 TTLL12 CDPF1 PARVB ARHGAP8 CCDC134
Column: ADVS-12-2501734-s002.pdf-203-ENSG00000196419

Genes (47): PLXNB2 ARSA RABL2B TUBGCP6 CXADR MAPK11 SCAF4 CIMAP1B PANX2 PIM3 HSPA13 CYYR1 SOD1 SBF1 NCAPH2 MRPL39 ADAMTS1 GABPA HDAC10 CHKB RBM11 JAM2 C21orf91 USP25 CCT8 LMF2 SELENOO LTN1 HEMK2 RWDD2B SHANK3 ADAMTS5 BTG3 MAPK12 USP16 NRIP1 PPP6R2 MAPK8IP2 MIS18A TYMP TRABD DENND6B BACH1 APP ADM2 ATP5PF CPT1B
Column: ADVS-12-2501734-s002.pdf-204-ENSG00000184164

Paper: PMC12079334 (part 3 of 4)
